Paper: PMC7843016
Gene lists read by software from the paper's tables and supplementary files (Rummagene). Names were converted to human gene symbols, whatever the organism studied; row order is not kept.

Column: pone.0246106.s007.docx-0-TSA_up_Met_down
Caption: effectively, so it is shown that Anisomycin does not neutralize the effect of Vorinostat (**S7 Table**)  Neutralized effect of combinatorial drugs.(DOCX)  Click here for additional data file
Genes (28): MMP20 PDLIM3 KCTD2 GOLGA8A VIPR2 SYK KDM7A SIPA1L3 GLCE SGK2 PI4K2A GRIA3 CCDC6 ADISSP OCEL1 NEDD9 TMEM260 POF1B SLC9D1 GAN MXRA5 VPS39 MYLIP TTLL5 APLP1 SLC25A23 H2AJ CCR7

Column: pone.0246106.s007.docx-0-TSA_down_Met_up
Caption: effectively, so it is shown that Anisomycin does not neutralize the effect of Vorinostat (**S7 Table**)  Neutralized effect of combinatorial drugs.(DOCX)  Click here for additional data file
Genes (29): IL27RA DMRT1 HLA-DQB2 FHIP2B PRB4 ZNF444 EOGT FAM174B STRN4 UBE2L3 FUT3 REL NUP210 MSANTD2 S100G TRAF2 TMEM39B DNAJB12 MAP3K19 ERMAP RESF1 IFT122 H4C9 PADI1 USP24 CAPN3 KCNK15 POLR3D BIN2

Column: pone.0246106.s007.docx-0-TSA_up_Da_down
Caption: effectively, so it is shown that Anisomycin does not neutralize the effect of Vorinostat (**S7 Table**)  Neutralized effect of combinatorial drugs.(DOCX)  Click here for additional data file
Genes (19): DHRS12 PPP2R3A RAB23 MNS1 RPS6KA5 PIGL ZNF45 ZNF665 NEK1 GLDC CPM CCPG1 HEY1 UNC45A ZCCHC24 RUNDC3B RTN2 ISL1 MAN1A1

Column: pone.0246106.s007.docx-0-TSA_down_Da_up
Caption: effectively, so it is shown that Anisomycin does not neutralize the effect of Vorinostat (**S7 Table**)  Neutralized effect of combinatorial drugs.(DOCX)  Click here for additional data file
Genes (19): ZNF710 CBFA2T3 MED25 VILL HBEGF ZIC1 SPG21 PHF2 ARID1A ATF5 P2RY6 TNK1 LPCAT3 ZNF692 OAS2 PRDM10 SMPDL3B NUAK1 JADE2

Column: pone.0246106.s007.docx-1-Ani_up_Met_down
Caption: effectively, so it is shown that Anisomycin does not neutralize the effect of Vorinostat (**S7 Table**)  Neutralized effect of combinatorial drugs.(DOCX)  Click here for additional data file
Genes (19): VIPR2 MYOZ1 LLGL1 URM1 KCTD2 JMJD4 TTLL5 MAFG EXOG ITGB3 SIPA1L3 FZD1 VPS39 CHML INHBA TMEM260 RHO MAGEA10 NEDD9

Column: pone.0246106.s007.docx-1-Ani_down_Met_up
Caption: effectively, so it is shown that Anisomycin does not neutralize the effect of Vorinostat (**S7 Table**)  Neutralized effect of combinatorial drugs.(DOCX)  Click here for additional data file
Genes (17): PRB1 ADRA1A BIN2 IL27RA SRI ARHGDIA MNX1 TNFSF10 FAAP24 PACSIN3 LRRC14 GSTM1 USP24 UNC93B1 FUT6 RBL2 USB1

Column: pone.0246106.s007.docx-1-Ani_up_TSA_down
Caption: effectively, so it is shown that Anisomycin does not neutralize the effect of Vorinostat (**S7 Table**)  Neutralized effect of combinatorial drugs.(DOCX)  Click here for additional data file
Genes (19): LY6G5C MRC2 IRX5 NUAK1 ATG3 GAREM1 EGR3 FJX1 MAN1A1 SLC6A14 ZFP30 KITLG ZFX HLCS ZSCAN31 RASGRP1 CXCL12 PRDM10 CTBS

Column: pone.0246106.s007.docx-1-Ani_down_TSA_up
Caption: effectively, so it is shown that Anisomycin does not neutralize the effect of Vorinostat (**S7 Table**)  Neutralized effect of combinatorial drugs.(DOCX)  Click here for additional data file
Genes (19): MED25 SPG21 OAS2 PPT2 ARMCX2 FYN CYP46A1 VILL CLGN ANG GLRX ZNF710 TMSB15A AHNAK2 TNK1 RPL10L LAMA5 RPS6KA5 PCDH9

Column: pone.0246106.s007.docx-2-Vor_up_Met_down
Caption: effectively, so it is shown that Anisomycin does not neutralize the effect of Vorinostat (**S7 Table**)  Neutralized effect of combinatorial drugs.(DOCX)  Click here for additional data file
Genes (27): FAXDC2 MNMIP1 MAN1A2 TSC2 GABRA4 JMJD4 STC1 ARG2 RPS4Y1 ATP8A1 CTBS SERPINA10 ATG3 AKAP13 SGK2 DNAAF1 CHRM5 SERPINB9 GM2A PHF20L1 SH2B3 SLC66A3 MAN1A1 MRC2 TTLL5 ZBBX EXPH5

Column: pone.0246106.s007.docx-2-Vor_down_Met_up
Caption: effectively, so it is shown that Anisomycin does not neutralize the effect of Vorinostat (**S7 Table**)  Neutralized effect of combinatorial drugs.(DOCX)  Click here for additional data file
Genes (29): HBEGF EOGT LPCAT3 FAAP24 PHLDA3 MAPRE2 CYLD LYST FOLR1 SMPDL3B PDE4DIP ARHGDIA KLF6 ZNF710 PIK3CD DTNB LRRC14 ST3GAL5 SRI MSANTD2 JAKMIP2 ZC4H2 LAMA5 PPT2 DNAJC6 MED25 PCDH9 TRAF2 VPS33A

Column: pone.0246106.s007.docx-2-Vor_up_Ani_down
Caption: effectively, so it is shown that Anisomycin does not neutralize the effect of Vorinostat (**S7 Table**)  Neutralized effect of combinatorial drugs.(DOCX)  Click here for additional data file
Genes (20): SNN POLQ KLHDC3 FZD1 CHAF1B SENP3 CROT RHO ADISSP ZMAT3 SLC25A23 MAT2A LGR4 CAMSAP1 BRD3OS GOLGA8A ECI2 TMEM260 CCNE1 NEDD9

Column: pone.0246106.s007.docx-2-Vor_down_Ani_up
Caption: effectively, so it is shown that Anisomycin does not neutralize the effect of Vorinostat (**S7 Table**)  Neutralized effect of combinatorial drugs.(DOCX)  Click here for additional data file
Genes (19): PCDHGA10 FHIP2B PPP1R15A HLA-DQB2 CXCL2 CYP1A1 BIN2 IL6 KDM6B LIF TNFSF10 CAPN3 TMEM39B NR4A3 KMO POLR3D IL24 IL27RA RESF1

Column: pone.0246106.s004.docx-0-Symbol
Caption: ≤ 0.1 and filtered with our DNN (predictive value ≥ 0.95) (Table 1, and **S4 Table**)  Removed genes using DNNs.(DOCX)  Click here for additional data file
Genes (24): EIF3K SMIM12 COMT TLE5 DGKG ESYT1 AGER SLC38A9 SERPINA3 AMELY AEBP1 DYNC1H1 FOXL1 DISC1 DNM1 ALOX15B CDHR3 ERF NUDT7 CFDP1 FBXO7 GNAS ADSS2 FBXO9
